Paper: PMC10357443
Gene lists read by software from the paper's tables and supplementary files (Rummagene). Names were converted to human gene symbols, whatever the organism studied; row order is not kept.

Column: ijmsv20p1079s1.pdf-0-Name
Caption: Supplementary table  Click here for additional data file
Genes (8): PHGDH, GAPDH, SHMT2, HNRNPUL1, MCM8, STC2, CALM3, RAD23B
